Paper: PMC7335067
Gene lists read by software from the paper's tables and supplementary files (Rummagene). Names were converted to human gene symbols, whatever the organism studied; row order is not kept.

Column: 41467_2020_17016_MOESM4_ESM.xlsx-TMEM16K_proteomics_candidates-Gene_Name
Caption: TMEM**1**  Supplementary Data 1
Genes (345): USP16 GNAT1 CTCF EMC3 BLMH KRT38 SUMO2 LPCAT1 POLR3A RANGAP1 EIF2B1 GANAB ZC3H15 HDLBP TMEM33 ATXN2L ACBD3 GGCT ELP5 SGF29 CYB5R3 THEM6 VDAC3 DSC2 TMA7 NUP153 VCP ARL6IP5 NSDHL NCKAP1 TOR1AIP1 PYCR3 SCAF11 HMOX2 ACOT7 DMBT1 CORO1B ATP6V1F STT3A SURF4 ARPC5 GUF1 VMA22 ZNF512 SLK NUFIP1 KRT83 SNAP29 ALDH3A2 VAPA PLEC TYW1 PNPLA6 VARS1 ECM1 FAM120A STIM1 SMR3B PRMT1 AAAS ANKLE2 TGM5 COPB2 ATP5MG YME1L1 RPAP3 MYO9B TOM1L2 ANO10 PHB2 HAUS6 NUP214 SSR3 GTF3C4 PLS3 S100A3 DAD1 DDOST ARPC2 DIDO1 TOM1 KRT31 LYPLA2 UFL1 ANXA5 KRT32 EPB41 AZGP1 EMC2 SEPTIN2 DYNLRB1 DHCR24 KPNA4 NUDT1 G6PD RALYL PSMD4 SAE1 TLN1 CAPZA2 ANKRD17 NMT1 BOLA2 RCC1 UBAP2L PSMC4 ELP4 HMMR ERLIN2 UBXN1 SRP54 CLCC1 ATP6AP2 BAX OSBPL11 LARS2 FNDC3A PYGL CD2AP MAP1B NOL12 HBB VBP1 CANX ELOVL1 SEC23B TMX1 GORASP2 CRKL PYCR1 SCFD1 KIF3B TBC1D15 APRT VMA12 EBP WARS1 KLC1 TXNL1 ALOX12B MT-ATP6 YTHDF3 ARPC1A UBE4A KIF7 RAB2A PGRMC2 VAPB LETM1 MYO18A SREK1 PPA1 ABCB7 DSG2 STMN1 DRG2 SRM EXOC8 XPO7 KRT33A GNAI3 TFB1M SHMT2 HNRNPUL2 ACSL3 RAB3GAP2 PDHA1 PIGR TSFM VCPIP1 KRT34 GAK PDLIM1 SFXN1 EIF5 JPT2 STEEP1 LRBA CTNND1 LUZP1 RPSA LTF ROCK2 SLC33A1 EIF2B3 DDX50 TGM1 MRTFB EIF4B KRT86 BCAP31 CRK TAGLN2 TMED5 PSMC3 SYNE2 ADNP CTTN NSF GNB1 PIH1D1 BPIFB1 BPIFA1 RHOT1 MTX2 EMC4 PLS1 WIPI2 VAMP3 S100A14 GOLGA5 MACF1 KRT81 RAP1B CEP170 TACC1 PPFIA1 GIGYF2 COMMD2 PALD1 PYCR2 PNP PRPSAP2 PSMA7 COL25A1 FIP1L1 ZNF638 SEC11A KCTD12 NUP62 S100A6 RER1 EHBP1 CISD2 PGRMC1 PIP DHCR7 UBE2V1 MGST2 NOL8 CDKAL1 CWF19L2 NUP98 STBD1 EPS15L1 CCDC138 NUDC TMOD1 PRR11 SMARCC2 NDUFA9 WWOX DDRGK1 ZDHHC1 RPP38 SQSTM1 MT-CO1 HMGB1 MRPL10 EMC1 H2BC26 GPHRB CEP131 CHP1 NACA PSMF1 PRRC2A RANBP1 PSMD14 SPART NKTR NAA10 CHCHD3 SAMM50 BSG CSDE1 PRDX6 CNIH4 RANBP3 UBE2J1 HLCS USP15 WDR41 ARPC1B ALDH9A1 TPR ABCB10 RSBN1 NDUFB4 CHMP2B LCE3D CEPT1 SUN2 PSMA6 COPZ1 SEC61B PCNT ZG16B AHCTF1 XPC CRNKL1 NCK1 NUP85 SAR1A DNAJB1 RBM26 DENND6A S100A16 DSC3 PRDX3 COX4I1 SEC61G DPCD CLPTM1 EXOSC9 KRT35 STAT3 STOML2 RTN4 PSMC6 PSMG1 EMC7 MGST3 KPLCE SMNDC1 NDC1 PIP4K2C CNOT11 ARPIN ARHGAP1 PTPN1 EFHD2 SSB KRT33B PDZD8 PHB1 KRT36 CERS6 SUCLG1 UBAP2 PMPCA NSFL1C ALB PPP1R10 VRK2
